Paper: PMC9826749
Source: Rummagene, which extracts columns of genes from supplementary tables. Genes are given as human symbols even where the study used another organism, and not in the table's order.

Column: neurosci-09-04-023.nxml--Genetic_Factors
Genes (7): APEX1 ATXN2 CHMP2B GRN NEFL PON1 PRPH
